Paper: PMC10776118
Source: Rummagene, which extracts columns of genes from supplementary tables. Genes are given as human symbols even where the study used another organism, and not in the table's order.

Column: ACEL-23-e14025-s001.xls-ST5_DMRs_HIV_pre-_vs_post_Ex-Unnamed_6
Caption: PWH demonstrated 983 differentially methylated CpG sites compared to uninfected controls (Figure 2; Table **S1**)  Table S1  Click here for additional data file
Genes (164): ACE ACTRT2 ADARB2 AGPAT3 AHCYL2 AJAP1 ALDH3B1 AMN1 APLP2 ARHGAP24 ARHGAP28 ARRDC5 ART1 ASIC4 BRF1 C1orf94 CALD1 CAND2 CAPN8 CAT CCDC182 CCDC92B CCND1 CDH22 CHRNB1 CHST15 CIT COL4A1 COL5A2 COLQ CRACR2A CREB5 CSMD2 CTDSP1 CTPS1 CYTL1 DENND11 DENND2B DLX5 DNAH10 DPPA2 E2F3 EPB41L2 ESRRG EXT1 FAM168A FAM78B FGF18 FGGY FHOD3 FMOD FOXK2 FXYD6 G3BP2 GFRA2 GNL1 GPD1L GPLD1 GRHL3 GRID1 GRIN2A GRM4 HOXA2 HOXD3 HOXD4 HOXD9 IGSF21 ITIH6 ITPKB KBTBD11 KCNG4 KCNN3 KCNS3 KDM4A KIF9 KLC1 KRABD3 LAMP3 LGR6 LINGO3 LPP LRAT LTBP1 MAD1L1 MAML3 MCRS1 MCU MDFI MLPH MT1M MYRF NEU4 NHSL3 NOS1 NOVA2 NR2F1 OSR1 OTOGL OTUD1 PAX7 PDXK PFKFB3 PIK3CG PLA2G7 PRDM1 PRDM16 PTPN3 PYCR1 R3HDM2 RAC1 RAP2A RAPGEF5 RASGEF1B RBM17 RGL1 RHBG RIMBP2 RTF1 RTKN RTL6 RUNX1T1 SH3PXD2A SH3RF2 SIX2 SLC12A4 SLC15A4 SLC16A5 SLC1A2 SLC27A2 SLC2A8 SOCS5 SRGAP3 SSH1 SSU72 STARD8 SYN3 SYNE2 SYNPO2L TAL1 TATDN2 TBC1D21 TBX3 TCAF1 TFAP2B TGFB3 TLE3 TMEM178B TMEM184B TMIE TREM1 TRIM55 TRIOBP TSPAN9 TTC39C TTC7B TTLL6 URI1 VWA5B1 WHRN WNT6 YAE1 ZBTB7B ZIC4 ZNF648

Column: ACEL-23-e14025-s001.xls-ST6_DMRs_Con_pre-v_post_Ex-Unnamed_6
Caption: PWH demonstrated 983 differentially methylated CpG sites compared to uninfected controls (Figure 2; Table **S1**)  Table S1  Click here for additional data file
Genes (57): AGTRAP ARHGEF4 ARID5B ATG16L2 BAZ1B BHMT2 BRINP3 BYSL CDH9 CHRM2 COL4A1 COL4A2 COX7A1 CRISP2 CRYL1 CTXN2 ECE1 FOXB1 FOXP2 GALNS GPATCH2L GPT2 HDAC7 HOXA4 IFITM3 IQCE IQCN KIF17 LGALS1 LPA MAMSTR MKRN2 MRPL15 MRTFB NCOR2 NINJ2 PIEZO1 PKDCC PLCB2 PLEC PPP2R2C PPP2R5C PRICKLE2 PTPN18 RAB40C RGS17 RIN2 RIN3 S100A13 SIM1 SPTBN1 TNXB VCAM1 WWTR1 ZBTB20 ZBTB38 ZFP36L1

Column: ACEL-23-e14025-s001.xls-ST6_DMRs_Con_pre-v_post_Ex-Unnamed_10
Caption: PWH demonstrated 983 differentially methylated CpG sites compared to uninfected controls (Figure 2; Table **S1**)  Table S1  Click here for additional data file
Genes (8): CDK5RAP1 FAM124B HOXA2 HOXD3 HOXD4 PRKCH TRPM1 ZSWIM2

Column: ACEL-23-e14025-s001.xls-ST8_DMPs_Lindholm_v_HIV-Unnamed_30
Caption: PWH demonstrated 983 differentially methylated CpG sites compared to uninfected controls (Figure 2; Table **S1**)  Table S1  Click here for additional data file
Genes (8): ACE EPS15 KISS1 RP1L1 SYNPO2L TK2 TMEM240 ZFR2
